Paper: PMC8130534
Gene lists read by software from the paper's tables and supplementary files (Rummagene). Names were converted to human gene symbols, whatever the organism studied; row order is not kept.

Column: 12967_2021_Article_2880.nxml--ID
Caption: obtained by using FunRich software. All 59 DEMs were selected for PTG prediction and **3**  Overlapping genes between DEGs and DEMs target genesMYT1LRGS7BPANO4ATP1B1C11orf87CEND1CHGADIRAS2EDIL3EZH2GABRA1GRIN2AHLFNETO1NRXN1NRXN3PLCB1PTGFRNPTPN5RAPGEF5RCAN2ST18SYT1TNCUNC79WIF1CABP1ERC2JAG1KLHDC8APPFIA2SAMD9LSNAP25UGT8UNC13CCELF4DLG2GABRB2GNAO1GNG3GRM3HS6ST3KCNT1NECAB1PEX5LPPP2R2CRAP1GAPRAPGEF4SCN2BSERPINI1STXBP1ATP2B2HCN1HPCAL4RAB11FIP4RBFOX3SNCAANO5ASPABSNC1QL3CADM2CBLN2CCL2CDH9CNTN1COL4A1DLGAP2FAM171A1FRRS1LJAKMIP1KCNA1KCNJ3KIF5ALAMC1LRRC7MAP7NAMPTNEFMNEGR1NID1NKAIN2PALMSLC7A14STEAP3TBR1VCANMAL2VEGFADGKEMGAT5BNPTX1PLLPRIMS2SCN3BSH3GL2SLC17A7SLC6A17SRRM4WEE1
Genes (20): SH3GL3, OPALIN, GRM3, ANK3, ROGDI, RPH3A, PEX5L, UNC13C, LGI3, RASGRF1, GABRG1, PPP2R2C, RAPGEF5, KCNT1, CORO6, KCNH3, SEC14L5, PXDN, CABP1, NECAB1

Column: 12967_2021_Article_2880.nxml--mRNA
Genes (100): COL4A1, LAMC1, KCNJ3, SH3GL2, MYT1L, ATP2B2, PTPN5, CNTN1, CADM2, RGS7BP, HPCAL4, MAL2, RAB11FIP4, EDIL3, KCNA1, HS6ST3, NRXN1, KIF5A, CABP1, CEND1, WIF1, CHGA, SCN3B, UNC79, PPFIA2, C11orf87, PEX5L, SCN2B, STXBP1, ERC2, GNAO1, SYT1, ATP1B1, HCN1, ASPA, GRM3, WEE1, NECAB1, TNC, JAKMIP1, DLG2, SLC17A7, DGKE, NID1, MAP7, NAMPT, VEGFA, PPP2R2C, UGT8, ST18, C1QL3, NPTX1, ANO4, NETO1, GABRA1, RAP1GAP, SNCA, GNG3, CBLN2, PLCB1, RCAN2, GRIN2A, KLHDC8A, MGAT5B, FRRS1L, NRXN3, SNAP25, RBFOX3, FAM171A1, SAMD9L, JAG1, CCL2, NEFM, PALM, GABRB2, DIRAS2, EZH2, RIMS2, RAPGEF5, DLGAP2, ANO5, SLC6A17, KCNT1, VCAN, UNC13C, NKAIN2, BSN, RAPGEF4, LRRC7, SLC7A14, HLF, NEGR1, SERPINI1, CDH9, PLLP, TBR1, CELF4, SRRM4, STEAP3, PTGFRN
